Source: Rummagene, which extracts columns of genes from supplementary tables. Genes are given as human symbols even where the study used another organism, and not in the table's order.

Genes (6): ABCG1, ATF5, FNIP2, GHITM, LRRC2, SYCE2
Column: 41467_2022_32813_MOESM4_ESM.xlsx-5E-Unnamed_4

Genes (6): ABCG1, ATF5, FNIP2, GHITM, LRRC27, SYCE2
Column: 41467_2022_32813_MOESM4_ESM.xlsx-6C-Unnamed_0

Paper: PMC9427774
